Paper: PMC9198349 (part 1 of 2)
Source: Rummagene, which extracts columns of genes from supplementary tables. Genes are given as human symbols even where the study used another organism, and not in the table's order.

Column: CAC2-42-572-s003.xlsx-Supplementary_Table4-Supplementary_Table_S4_Marker_genes_for_8_clusters_with_total_single_cells
Caption: Supporting Information  Click here for additional data file
Genes (2177): A2M AAK1 ABCA1 ABCF1 ABHD17A ABHD2 ABL2 ABLIM1 ABRACL ACADVL ACAP1 ACAP2 ACKR1 ACP1 ACP5 ACSL1 ACSL4 ACTA2 ACTB ACTG1 ACTN1 ACTN4 ACTR2 ACTR3 ACVRL1 ADAM15 ADAMTS1 ADAMTS5 ADAMTS9 ADCY4 ADD3 ADGRE5 ADGRF5 ADGRG1 ADGRL4 ADI1 ADIRF ADRM1 AEBP1 AFDN AFF4 AGPAT2 AGR2 AGR3 AHCYL1 AHNAK AHR AIF1 AIMP1 AKAP1 AKAP12 AKAP13 AKAP9 AKNA AKR1A1 ALCAM ALDH2 ALKBH7 ALOX5 ALOX5AP AMD1 ANAPC11 ANKRD10 ANKRD11 ANKRD12 ANKRD28 ANP32B ANTXR1 ANXA1 ANXA11 ANXA13 ANXA2 ANXA4 ANXA5 AOPEP AP1S2 AP2B1 AP2M1 AP2S1 APLP2 APOC1 APOD APOE APOLD1 APP AQP1 AREG ARF1 ARF4 ARF6 ARGLU1 ARHGAP18 ARHGAP29 ARHGAP9 ARHGDIB ARHGEF12 ARHGEF6 ARID1B ARID4B ARID5A ARID5B ARL2 ARL4A ARL4C ARL6IP1 ARL6IP4 ARL6IP5 ARL8B ARLN ARMCX3 ARPC1A ARPC1B ARPC2 ARPC3 ARPC4 ARPC5 ARPC5L ARRB2 ARRDC3 ASAH1 ASAP1 ASPH ASPN ASS1 ATF3 ATF4 ATG3 ATOX1 ATP13A3 ATP1A1 ATP1B1 ATP1B3 ATP2A2 ATP2B1 ATP5F1A ATP5F1B ATP5F1C ATP5F1D ATP5F1E ATP5IF1 ATP5MC1 ATP5MC2 ATP5MC3 ATP5ME ATP5MF ATP5MJ ATP5MK ATP5PB ATP5PD ATP5PF ATP5PO ATP6AP1 ATP6AP2 ATP6V0B ATP6V0D1 ATP6V0E1 ATP6V1B2 ATP6V1F ATP6V1G1 ATRAID ATRX AUP1 AURKAIP1 AUTS2 AXL B2M B4GALT1 B4GALT5 BACE2 BAG1 BAG3 BANF1 BASP1 BATF BAZ1B BAZ2B BBLN BCAM BCAP29 BCAP31 BCL2A1 BCLAF1 BEX3 BGN BHLHE40 BICC1 BID BIRC3 BLOC1S1 BLVRB BMP2K BMPR2 BNIP2 BNIP3L BPIFB1 BPTF BRD2 BRD7 BRI3 BRK1 BSG BST2 BTBD7 BTF3 BTG1 BTG2 BTK BZW1 C11orf96 C12orf57 C12orf75 C19orf33 C1QA C1QB C1QBP C1QC C1R C1S C1orf122 C1orf162 C1orf21 C1orf54 C1orf56 C2CD4B C3 C5AR1 C5orf24 C7 C8orf33 C9orf78 CALCRL CALD1 CALM1 CALM2 CALM3 CALR CALR3 CALU CAMK2N1 CAMLG CAMTA1 CANX CAP1 CAPG CAPNS1 CAPZA1 CAPZA2 CAPZB CARHSP1 CAV1 CAV2 CAVIN1 CAVIN2 CAVIN3 CBX3 CCDC107 CCDC25 CCDC50 CCDC69 CCDC80 CCDC85B CCDC88A CCL14 CCL2 CCL20 CCL21 CCL3 CCL3L1 CCL4 CCL4L2 CCL5 CCN1 CCN2 CCND1 CCND2 CCND3 CCNH CCNI CCNL1 CCPG1 CCT6A CD14 CD151 CD164 CD2 CD24 CD247 CD2AP CD320 CD34 CD37 CD3D CD3E CD3G CD4 CD44 CD47 CD48 CD52 CD53 CD55 CD59 CD63 CD68 CD69 CD7 CD74 CD79A CD81 CD82 CD83 CD86 CD9 CD93 CD99 CDC37 CDC42 CDC42EP3 CDC42EP5 CDC42SE1 CDC42SE2 CDC50A CDH1 CDH11 CDH5 CDK13 CDKN1A CDV3 CEBPB CEBPD CEBPZ CELF2 CEMIP2 CENPX CERCAM CES2 CFAP97 CFD CFDP1 CFH CFL1 CFLAR CHCHD10 CHCHD2 CHCHD5 CHD1 CHD4 CHD9 CHIC2 CHMP1B CHMP2A CHMP2B CHMP3 CHMP4B CHMP5 CHST12 CHURC1 CIB1 CIRBP CISD3 CITED2 CKAP4 CKLF CLDN18 CLDN3 CLDN4 CLDN5 CLDN7 CLEC11A CLEC12A CLEC14A CLEC2B CLEC2D CLEC7A CLIC1 CLIC3 CLIC4 CLINT1 CLK1 CLMP CLTA CLTB CLU CMC1 CMIP CMPK1 CMTM6 CNIH1 CNKSR3 CNN3 CNOT2 CNOT6L COL12A1 COL14A1 COL15A1 COL18A1 COL1A1 COL1A2 COL3A1 COL4A1 COL4A2 COL5A1 COL5A2 COL6A1 COL6A2 COL6A3 COL8A1 COMMD6 COMT COMTD1 COPE COPS9 CORO1A CORO1C COTL1 COX17 COX4I1 COX5A COX5B COX6A1 COX6B1 COX6C COX7A1 COX7A2 COX7A2L COX7B COX7C COX8A COXFA4 COXFA4L3 CPA3 CPEB4 CPM CPQ CREBRF CREG1 CREM CRIM1 CRIP1 CRIP2 CRISPLD2 CRK CRTAP CRYAB CRYBG1 CSDE1 CSF1 CSF2RA CSKMT CSNK1A1 CSNK2B CSRNP1 CSRP1 CST3 CST7 CSTA CSTB CTHRC1 CTNNA1 CTNNB1 CTNNBL1 CTNND1 CTSA CTSB CTSC CTSD CTSE CTSH CTSK CTSL CTSS CTSW CTSZ CTTN CTTNBP2NL CXCL14 CXCL16 CXCL2 CXCL3 CXCL8 CXCR4 CYB5A CYB5R3 CYBA CYBB CYBRD1 CYC1 CYCS CYGB CYP3A5 CYRIA CYRIB CYSTM1 CYTH1 CYTIP CYYR1 DAAM1 DAB2 DAD1 DAZAP2 DBI DCN DCTN3 DDAH2 DDIT4 DDR2 DDT DDX1 DDX11 DDX18 DDX21 DDX24 DDX27 DDX3X DDX46 DDX5 DDX51 DDX52 DDX6 DEK DESI2 DHRS7 DHX36 DIO2 DIPK2B DKK3 DLC1 DLX2 DNAJA1 DNAJB1 DNAJB11 DNAJB12 DNAJB4 DNAJB6 DNAJC15 DNTTIP2 DOCK9 DPM3 DPT DPYSL2 DPYSL3 DRAP1 DSC2 DSG2 DSP DST DSTN DUSP1 DUSP10 DUSP11 DUSP12 DUSP2 DUSP21 DUSP23 DUSP4 DUSP6 DUT DYNC1H1 DYNC1I2 DYNC1LI2 DYNLL1 DYNLRB1 DYNLT1 EBPL ECE1 ECHS1 ECSCR EDF1 EDN1 EEF1A1 EEF1B2 EEF1D EEF2 EFEMP2 EFHD2 EFNA1 EFNB2 EGFL7 EGR1 EHD2 EHD4 EI24 EID1 EIF1 EIF1AX EIF1B EIF2S2 EIF3A EIF3D EIF3E EIF3G EIF3I EIF3J EIF3M EIF4A1 EIF4A2 EIF4E EIF4E2 EIF4G1 EIF5 EIF5A EIF5B EIF6 ELF1 ELF2 ELF3 ELK3 ELL2 ELMO1 ELN ELOB ELOC EMCN EMILIN1 EML4 EMP1 EMP2 EMP3 ENAH ENG ENO1 ENSA ENTPD1 ENY2 EPAS1 EPB41L2 EPC1 EPCAM EPS8 EREG ERG ERGIC3 ERH ERLEC1 ERRFI1 ESAM ESD ETF1 ETFB ETHE1 ETS1 ETS2 EVL EZR F2R F2RL3 F3 FABP1 FABP5 FAM107B FAM114A1 FAM120A FAM133B FAM162A FAM167B FAM177A1 FAM241A FAM32A FAM3C FAS FAU FBL FBLN1 FBLN2 FBN1 FBP1 FCER1G FCGR2A FCGR3A FCGRT FDFT1 FDPS FDX1 FERMT2 FEZ2 FGFBP2 FGFR1 FGL2 FHL1 FHL2 FILIP1 FILIP1L FIS1 FKBP10 FKBP11 FKBP14 FKBP1A FKBP2 FKBP5 FLI1 FLNA FLNB FLOT1 FLT1 FMNL1 FN1 FNBP1 FNBP4 FNDC3B FNIP2 FOS FOSB FOSL2 FOXO3 FOXP1 FSTL1 FTH1 FTL FUNDC2 FUS FXYD1 FXYD3 FXYD5 FYB1 FYN G0S2 G3BP1 GABARAP GABARAPL1 GABARAPL2 GADD45A GADD45B GADD45GIP1 GALC GALNT1 GAPDH GARRE1 GASK1B GATA2 GDI2 GEM GFPT1 GFUS GIMAP4 GIMAP7 GINM1 GJA1 GK GK5 GLIPR1 GLIPR2 GLRX GLUL GM2A GMFG GNA13 GNAI2 GNAI3 GNAQ GNAS GNB1 GNB2 GNG11 GNG2 GNG5 GNLY GNPTAB GNS GOLGA2 GOLGA4 GOLIM4 GOLM1 GOLM2 GPBP1 GPCPD1 GPI GPNMB GPR183 GPR65 GPRC5A GPSM3 GPX2 GPX4 GRB10 GRB2 GREM1 GRHPR GRINA GRN GSN GSPT1 GSTO1 GSTP1 GTF2I GUCY1A1 GUK1 GZMA GZMB GZMH GZMM H2AJ H2AZ1 H2AZ2 H3-3A H3-3B H4C3 HADHA HAVCR2 HBEGF HCFC1R1 HCLS1 HCST HDAC7 HDC HDGF HDGFL3 HDLBP HEBP2 HEG1 HERPUD1 HES1 HES4 HEXB HIF1A HIGD2A HINT1 HIPK3 HLA-A HLA-B HLA-C HLA-DMA HLA-DMB HLA-DPA1 HLA-DPB1 HLA-DQA1 HLA-DQB1 HLA-DRA HLA-DRB1 HLA-DRB5 HLA-E HLA-F HMGA1 HMGB1 HMGB2 HMGCS1 HMGN1 HMGN3 HMOX1 HNMT HNRNPA0 HNRNPA1 HNRNPA2B1 HNRNPA3 HNRNPAB HNRNPD HNRNPDL HNRNPF HNRNPH1 HNRNPK HNRNPL HNRNPM HNRNPUL1 HOPX HP1BP3 HPGD HPGDS HSBP1 HSP90AB1 HSP90B1 HSPA1A HSPA1B HSPA5 HSPA6 HSPB1 HSPD1 HSPE1 HSPG2 HSPH1 HTRA1 HTRA3 HYAL2 ICAM1 ICAM2 ID1 ID2 ID3 IDI1 IDS IER2 IER3 IER3IP1 IER5 IFI16 IFI27 IFI27L2 IFI30 IFI6 IFITM1 IFITM2 IFITM3 IFNGR1 IFNGR2 IFT25 IGF1 IGFBP4 IGFBP5 IGFBP6 IGFBP7 IGSF6 IK IKZF1 IL1B IL1R1 IL1RN IL2RG IL32 IL33R IL3RA IL6ST IL7R ILK INAFM1 INHBA INSIG1 INSR INTS6 IPO7 IQGAP1 IQGAP2 IRAG2 IRF1 IRF2BP2 IRS2 ISCU ISG15 ISG20 ISLR ITGA5 ITGA6 ITGAV ITGAX ITGB1 ITGB1BP1 ITGB2 ITGB5 ITM2A ITM2B ITPRID2 IVNS1ABP JAG1 JAK1 JAM2 JARID2 JCHAIN JMJD1C JMJD6 JPT1 JUN JUNB JUP KANK2 KANSL1 KCTD12 KDELR1 KDELR2 KDM6B KDR KDSR KHDRBS1 KIT KLF10 KLF2 KLF3 KLF4 KLF5 KLF6 KLF7 KLF9 KLRB1 KLRD1 KLRF1 KMT2E KPNA4 KRAS KRT10 KRT18 KRT19 KRT20 KRT7 KRT8 KRTCAP2 KTN1 KYNU LAD1 LAIR1 LAMA4 LAMB3 LAMC1 LAMP1 LAMP2 LAMTOR1 LAMTOR2 LAMTOR4 LAMTOR5 LAP3 LAPTM4A LAPTM5 LAT LCN2 LCP1 LCP2 LDB2 LDHA LDHB LDLR LEO1 LEPROT LEPROTL1 LGALS1 LGALS2 LGALS3 LGALS3BP LGALS4 LGALS9 LGMN LHFPL6 LILRB4 LIMA1 LIMD2 LIMS1 LIMS2 LIPA LIPF LIPH LITAF LMAN1 LMCD1 LMNA LMO2 LMO4 LMO7 LPP LRP1 LRP10 LRPAP1 LRRFIP1 LSM3 LSM4 LSM5 LSM7 LSP1 LSR LST1 LTB LTBP1 LTBP4 LTC4S LUC7L3 LUM LUZP1 LY6E LY96 LYN LYPLA1 LYZ M6PR MACF1 MACROH2A1 MAFB MAFF MAGI1 MAGOH MAL2 MALL MAOB MAP1B MAP1LC3A MAP1LC3B MAP2K3 MAP3K13 MAP3K20 MAP3K8 MAP4 MAP4K4 MAPK1 MAPK6 MAPRE1 MARCKS MARCKSL1 MAST4 MAT2A MBNL1 MBNL2 MBP MCAM MCL1 MCRIP1 MCTP1 MDH2 MDK MECOM MECP2 MEF2A MEF2C MESD METAP2 METRNL METTL26 MFAP4 MFAP5 MFGE8 MFSD1 MGAT1 MGLL MGP MGST1 MGST2 MGST3 MICOS10 MICOS13 MIDN MIEN1 MIF MISP MLEC MMP14 MMP2 MMRN2 MOB1A MORF4L1 MORF4L2 MPC2 MPG MPHOSPH8 MPST MRC2 MRFAP1 MRPL12 MRPL14 MRPL20 MRPL21 MRPL23 MRPL33 MRPL41 MRPL51 MRPL52 MRPL54 MRPL57 MRPS21 MRTFB MS4A2 MS4A6A MS4A7 MSN MT-ATP6 MT-ATP8 MT-CO1 MT-CO2 MT-CO3 MT-CYB MT-ND2 MT-ND3 MT-ND4 MT-ND4L MT-ND5 MT1E MT1G MT1M MT1X MT2A MTCH1 MTDH MTHFD2 MTIF3 MTPN MTUS1 MUC1 MUC13 MUC6 MXD1 MXRA5 MXRA7 MXRA8 MYADM MYCT1 MYDGF MYH14 MYH9 MYL12A MYL12B MYL6 MYL9 MYLK MYO1F MYO6 MYO9B MYOF MZB1 MZT2A MZT2B N4BP2L2 NAA10 NAA38 NACA NAMPT NAP1L1 NAPRT NARS1 NASP NBDY NBEAL1 NBL1 NCF2 NCKAP1 NCOA7 NCOR1 NCOR2 NDNF NDRG1 NDUFA1 NDUFA11 NDUFA12 NDUFA13 NDUFA2 NDUFA3 NDUFAB1 NDUFAF3 NDUFB1 NDUFB10 NDUFB11 NDUFB2 NDUFB4 NDUFB7 NDUFB9 NDUFC1 NDUFC2 NDUFS4 NDUFS5 NDUFS6 NDUFS7 NDUFS8 NDUFV2 NECTIN2 NEDD8 NEDD9 NENF NET1 NEU1 NEXN NFAT5 NFE2L1 NFE2L2 NFIA NFIB NFIC NFKB1 NFKBIA NFKBIZ NHERF2 NHP2 NIBAN1 NICOL1 NID1 NINJ1 NKG7 NKTR NME1 NME3 NMT1 NNMT NOP10 NOP53 NOP56 NOSTRIN NOTCH4 NPC2 NPDC1 NPM1 NQO1 NR2F1 NR2F2 NR3C1 NR4A1 NR4A2 NR4A3 NRP1 NRP2 NSA2 NSD3 NSMCE1 NSRP1 NUAK1 NUCB1 NUCB2 NUCKS1 NUCLEOLIN NUDT4 NUFIP2 NUPR1 NUTF2 OAF OAT OAZ1 OCIAD2 OGFRL1 OGN OLFML3 OLR1 OMD OSBPL8 OSTC OSTF1 OTULIN P4HB PA2G4 PABPC1 PABPC4 PAFAH1B2 PAG1 PAIP2 PAK1 PALLD PALMD PAM PARK7 PBX1 PCBD1 PCBP1 PCDH17 PCMTD1 PCOLCE PCSK7 PDCD4 PDCD5 PDCD6 PDE4B PDE4D PDE4DIP PDE7A PDGFRA PDGFRB PDIA3 PDIA4 PDIA6 PDK4 PDLIM1 PDLIM2 PDLIM3 PDLIM4 PDLIM5 PDLIM7 PDPN PDXK PDZK1IP1 PEA15 PEBP1 PECAM1 PELI1 PERP PET100 PFDN1 PFDN2 PFDN4 PFDN5 PFKFB3 PFN1 PGAM1 PGC PGD PGK1 PGLS PGM2L1 PHACTR1 PHACTR2 PHACTR4 PHB1 PHB2 PHF20 PHF20L1 PHGR1 PHLDA1 PHLDA2 PHLDA3 PHPT1 PI3 PICALM PIGR PIK3C2A PIK3R1 PIM3 PIP4K2A PITPNB PKIG PKM PKP3 PKP4 PLA2G7 PLAAT3 PLAAT4 PLAC8 PLAC9 PLAT PLAUR PLCG2 PLD3 PLEC PLEK PLEKHA1 PLEKHA2 PLEKHB2 PLEKHO1 PLIN2 PLK3 PLLP PLOD2 PLP2 PLPP1 PLPP3 PLS1 PLS3 PLSCR1 PLTP PLVAP PLXDC2 PLXNA2 PLXND1 PMEPA1 PMP22 PNISR PNN PNP PNRC1 PODN PODXL POLE4 POLR1D POLR1F POLR2A POLR2F POLR2H POLR2I POLR2J POLR2L POMP PON2 POSTN PPA1 PPDPF PPFIBP1 PPIA PPIB PPIC PPIF PPP1CA PPP1CB PPP1R12A PPP1R14B PPP1R15A PPP1R16A PPP1R2 PPP2CB PPP2R5C PPP3CA PPT1 PRCP PRDM1 PRDX1 PRDX2 PRDX3 PRDX4 PRDX5 PRDX6 PRELID1 PRF1 PRKAR1A PRKCH PRKX PRMT1 PRMT2 PRP4K PRPF38B PRR13 PRRC2C PRRX1 PRSS23 PRSS3 PRXL2A PSAP PSMA4 PSMA7 PSMB1 PSMB11 PSMB3 PSMB4 PSMB5 PSMB7 PSMB8 PSMC1 PSMC3 PSMC5 PSMD14 PSME1 PSME2 PSMG2 PTBP1 PTGDS PTGER4 PTGES3 PTGS2 PTMA PTMS PTP4A2 PTPN1 PTPN12 PTPN7 PTPRB PTPRC PTPRE PTPRK PTPRM PTTG1IP PTTG1IP2 PUM1 PWP1 PYCARD PYHIN1 PYURF QKI RAB10 RAB11A RAB11B RAB11FIP1 RAB13 RAB1A RAB25 RAB29 RAB2A RAB31 RAB34 RAB5C RAB5IF RAB7A RABAC1 RAC1 RAC2 RAD23A RAI14 RALA RALBP1 RALGAPA1 RALGDS RALY RAMP2 RAMP3 RAN RANBP1 RAP1B RAPGEF4 RARRES2 RASAL2 RASGEF1B RASSF4 RASSF5 RBBP6 RBCK1 RBIS RBM17 RBM25 RBM38 RBM39 RBM47 RBM8A RBMS1 RBMX RBMX2 RBPJ RBPMS RBX1 RCN1 RCN2 RCN3 RDX REEP3 REG1A REG4 REL RER1 RERE REX1BD REXO2 RGCC RGS1 RGS10 RGS11 RGS13 RGS16 RGS2 RGS21 RGS22 RHBDD2 RHEB RHEX RHOA RHOB RHOBTB3 RHOC RHOF RHOG RHOH RHOJ RILPL2 RNASE1 RNASE11 RNASEH2C RNASET2 RND1 RND3 RNF125 RNF13 RNF130 RNF144B RNF145 RNF149 RNF166 RNF168 RNF181 RNF19A RNF213 RNH1 ROCK1 ROCK2 ROMO1 RORA RPGR RPL10 RPL10A RPL11 RPL12 RPL13 RPL13A RPL14 RPL17 RPL18 RPL18A RPL19 RPL21 RPL22L1 RPL23 RPL23A RPL24 RPL26 RPL27A RPL28 RPL29 RPL3 RPL30 RPL31 RPL32 RPL34 RPL35 RPL35A RPL36 RPL36A RPL36AL RPL37 RPL37A RPL39 RPL4 RPL41 RPL5 RPL6 RPL7 RPL7A RPL8 RPL9 RPLP0 RPLP1 RPLP2 RPN2 RPS10 RPS11 RPS12 RPS14 RPS15 RPS15A RPS16 RPS17 RPS18 RPS19 RPS2 RPS20 RPS21 RPS24 RPS25 RPS26 RPS27 RPS27A RPS27L RPS28 RPS29 RPS3 RPS3A RPS4X RPS4Y1 RPS5 RPS6 RPS7 RPS8 RPS9 RPSA RRBP1 RSRP1 RTF1 RTL8C RTN4 RUNX1 RUNX3 RWDD1 RYBP S100A10 S100A11 S100A13 S100A14 S100A16 S100A4 S100A6 S100A8 S100A9 S100P S1PR1 SAFB2 SAMHD1 SAMSN1 SAP18 SAR1A SARAF SARS1 SASH1 SAT1 SAT2 SAV1 SBDS SCAF11 SCAND1 SCARB2 SCP2 SDC2 SDC4 SDCBP SDCBP2 SDF4 SDS SEC11A SEC11C SEC14L1 SEC31A SEC61B SEC61G SEC62 SEC63 SELE SELENOF SELENOH SELENOK SELENOM SELENOP SELENOS SELENOT SELENOW SELP SEM1 SERBP1 SERF2 SERINC2 SERINC3 SERP1 SERPINA1 SERPINA11 SERPINB1 SERPINB11 SERPINB12 SERPINB5 SERPINB6 SERPINB9 SERPINE1 SERPINE2 SERPINF1 SERPING1 SERPINH1 SERTAD1 SET SETD5 SF1 SF3B2 SF3B6 SFN SFPQ SFRP2 SFRP4 SFT2D1 SGK1 SGMS1 SH3BGRL SH3BGRL2 SH3BGRL3 SH3BP5 SH3GLB1 SH3KBP1 SH3YL1 SHC1 SHOC2 SHROOM4 SIRT2 SIVA1 SKAP2 SKIL SKP1 SLA SLC11A1 SLC12A2 SLC16A10 SLC16A3 SLC18A2 SLC25A3 SLC25A37 SLC25A5 SLC25A6 SLC26A2 SLC2A3 SLC31A2 SLC38A1 SLC38A2 SLC43A2 SLC44A1 SLC44A4 SLC7A5 SLCO2A1 SLIRP SLK SLPI SLTM SMAP2 SMCHD1 SMIM22 SMIM26 SMIM3 SMS SMYD3 SNCG SNRPB SNRPD1 SNRPD2 SNRPD3 SNRPE SNRPF SNRPG SNTB2 SNX10 SNX3 SNX31 SNX32 SOCS1 SOCS3 SOD1 SOD2 SOD3 SON SOX4 SOX7 SP100 SPAG9 SPARC SPARCL1 SPATS2L SPCS2 SPCS3 SPG21 SPI1 SPINK1 SPINT1 SPINT2 SPN SPOCK2 SPON2 SPP1 SPRY1 SPTBN1 SPTSSA SQSTM1 SREK1 SREK1IP1 SRGN SRI SRM SRP14 SRP9 SRRM1 SRRM2 SRSF11 SRSF2 SRSF3 SRSF4 SRSF5 SRSF7 SSBP1 SSNA1 SSPN SSR1 SSR2 SSR3 SSR4 ST13 ST14 STARD10 STAT1 STAT3 STAT4 STAU1 STC1 STING1 STK17A STK17B STK24 STK4 STMP1 STOM STOML2 STX11 STXBP2 SUB1 SUCLG1 SULF1 SULF2 SUMO3 SUN2 SVIL SVIP SWAP70 SYAP1 SYF2 SYNE1 SYNE2 SYNGR2 SYNJ2 SYNPO SYPL1 SYTL3 TACC1 TACSTD2 TAF11 TAF7 TAGLN TAGLN2 TALDO1 TAOK3 TAPBP TAX1BP1 TAX1BP3 TBCA TBCB TCEAL4 TCEAL8 TCEAL9 TCF25 TCF4 TCIM TENT5A TERF1 TERF2IP TES TFF1 TFF3 TFPI TFRC TGFB1 TGFB1I1 TGFBI TGFBR2 TGM2 THBD THBS1 THBS2 THSD7A THY1 TIE1 TIMM13 TIMM8B TIMP1 TIMP2 TIMP3 TINAGL1 TJP1 TKT TLE4 TLE5 TLN1 TM4SF1 TM9SF3 TMA7 TMBIM1 TMBIM4 TMBIM6 TMC5 TMCO1 TMED10 TMED2 TMED3 TMED9 TMEM141 TMEM147 TMEM14C TMEM160 TMEM165 TMEM167A TMEM176A TMEM176B TMEM219 TMEM230 TMEM233 TMEM255B TMEM258 TMEM50A TMEM54 TMEM59 TMF1 TMOD3 TMSB10 TMSB4X TNFAIP1 TNFAIP2 TNFAIP3 TNFRSF12A TNFRSF14 TNFRSF1A TNFRSF1B TNFSF10 TNFSF13B TNRC6B TOMM7 TPD52 TPI1 TPM1 TPM2 TPM3 TPM4 TPP1 TPR TPSAB1 TPSB2 TPT1 TRA2A TRA2B TRAM1 TRIB1 TRIM44 TRIOBP TRIR TSC22D1 TSC22D2 TSC22D3 TSHZ2 TSPAN1 TSPAN13 TSPAN14 TSPAN3 TSPAN4 TSPAN7 TSPAN8 TSPO TSPO2 TSPYL2 TSTD1 TTC3 TTC31 TUBA1A TUBA1B TUBA1C TUBA4A TUBB TUBB1 TUBB4B TUBB6 TUFM TXN TXN2 TXNDC17 TXNIP TYMP TYROBP UACA UBA52 UBB UBC UBE2B UBE2D3 UBE2K UBE2R2 UBXN4 UCP2 UGCG UGDH UPF3A UPP1 UQCR10 UQCR11 UQCRB UQCRC1 UQCRFS1 UQCRH UQCRQ USP15 USP53 UTRN VAMP2 VAMP3 VAMP5 VAMP8 VAPA VAT1 VCAN VCL VCP VDAC1 VDAC2 VEGFA VGLL4 VIM VKORC1 VMP1 VPS28 VPS37B VWA1 VWA5A VWF WAC WARS1 WASF2 WASL WDR1 WDR45B WDR83OS WIPF1 WNK1 WSB1 WTAP WWTR1 XAF1 XBP1 XPNPEP2 XRN2 YAF2 YBX1 YBX3 YIF1A YPEL2 YPEL5 YTHDC1 YWHAB YWHAE YWHAG YWHAH YWHAQ YWHAZ YY1 ZBTB16 ZBTB20 ZC3H12A ZC3H15 ZC3HAV1 ZEB1 ZEB2 ZFAND2A ZFAND5 ZFHX3 ZFP36 ZFP36L1 ZFP36L2 ZFYVE16 ZNF106 ZNF207 ZNF331 ZNF385D ZNF428 ZNF593 ZNF706 ZNHIT1 ZYX

Column: CAC2-42-572-s003.xlsx-Supplementary_Table5-Supplementary_Table_S5_Cluster_marker_genes_in_the_6_non-responder_samples
Caption: Supporting Information  Click here for additional data file
Genes (2223): A2M AAK1 ABCA1 ABHD5 ABI2 ABL2 ABLIM1 ABRACL ACAP1 ACAP2 ACBD3 ACKR1 ACP5 ACSL1 ACSL4 ACTA2 ACTB ACTG1 ACTN1 ACTN4 ACTR2 ACTR3 ACVRL1 ADA2 ADAM10 ADAM15 ADAM17 ADAMTS1 ADAMTS2 ADAMTS4 ADAMTS5 ADAMTS6 ADAMTS9 ADCY4 ADD3 ADGRE5 ADGRF5 ADGRG1 ADGRL4 ADH5 ADI1 ADIPOR1 ADIRF AEBP1 AFDN AFF4 AGR2 AHCYL1 AHNAK AHR AIDA AIF1 AK3 AKAP12 AKAP13 AKNA AKR1A1 ALCAM ALDH2 ALKBH7 ALOX5 ALOX5AP AMD1 ANAPC11 ANGPTL2 ANKRD10 ANKRD11 ANKRD12 ANKRD28 ANP32A ANPEP ANTXR1 ANXA1 ANXA11 ANXA2 ANXA4 ANXA5 ANXA6 AOPEP AP1S2 AP2B1 AP2M1 AP2S1 AP3S1 APLNR APLP2 APOC1 APOD APOE APOL1 APOLD1 APP APRT AQP1 AQP9 AREG ARF1 ARF3 ARF4 ARF6 ARFGAP3 ARGLU1 ARHGAP18 ARHGAP29 ARHGDIB ARHGEF12 ARHGEF6 ARID1B ARID4B ARID5B ARIH1 ARL1 ARL2 ARL2BP ARL3 ARL4A ARL4C ARL6IP4 ARL6IP5 ARL8B ARLN ARMCX3 ARPC1A ARPC1B ARPC2 ARPC3 ARPC4 ARPC5 ARPC5L ARPP19 ARRB2 ARRDC3 ASAH1 ASAP1 ASPH ASPN ATF3 ATF4 ATF5 ATF6 ATG3 ATOX1 ATP13A3 ATP1A1 ATP1B1 ATP1B3 ATP2A2 ATP2B1 ATP5F1B ATP5F1C ATP5F1D ATP5F1E ATP5IF1 ATP5MC1 ATP5MC2 ATP5MC3 ATP5ME ATP5MF ATP5MJ ATP5MK ATP5PD ATP5PF ATP6AP1 ATP6AP2 ATP6V0B ATP6V0D1 ATP6V0E1 ATP6V1A ATP6V1B2 ATP6V1E1 ATP6V1F ATP6V1G1 ATRAID ATRX AURKAIP1 AXL B2M B4GALT1 B4GALT5 BACE2 BAD BAG3 BANF1 BASP1 BAZ2B BCAM BCAP29 BCAP31 BCAT1 BCL2A1 BCL3 BCLAF1 BEX3 BEX4 BGN BHLHE40 BICC1 BID BIRC3 BLOC1S1 BLVRB BMP2K BMPR2 BNC2 BNIP2 BNIP3L BOC BORCS7 BPIFB1 BPTF BRD2 BRI3 BRK1 BSG BST2 BTBD7 BTF3 BTG1 BTG2 BTK BZW1 C11orf58 C11orf96 C12orf57 C19orf33 C19orf53 C1QA C1QB C1QC C1R C1S C1orf122 C1orf162 C1orf21 C1orf54 C2CD4B C3 C5AR1 C5orf24 C7 C8orf33 CALCOCO2 CALCRL CALD1 CALM1 CALM2 CALM3 CALR CALU CAMK2N1 CAMLG CAMTA1 CANX CAP1 CAPG CAPN2 CAPNS1 CAPZA2 CAPZB CAV1 CAV2 CAVIN1 CAVIN2 CAVIN3 CBR1 CBX1 CBX3 CCDC25 CCDC3 CCDC50 CCDC69 CCDC80 CCDC85B CCDC88A CCL14 CCL2 CCL20 CCL21 CCL3 CCL3L1 CCL4 CCL4L2 CCL5 CCN1 CCN2 CCND1 CCNI CCNL1 CCPG1 CD109 CD14 CD151 CD163 CD164 CD2 CD200 CD24 CD320 CD34 CD37 CD3D CD3E CD3G CD4 CD44 CD46 CD48 CD52 CD53 CD55 CD59 CD63 CD68 CD69 CD7 CD74 CD81 CD82 CD83 CD86 CD9 CD93 CD99 CDC37 CDC42 CDC42EP3 CDC42SE2 CDC50A CDH11 CDH5 CDIPT CDK4 CDKN1A CEBPB CEBPD CELF2 CEMIP2 CERCAM CETN2 CFAP36 CFAP97 CFD CFDP1 CFH CFL1 CFLAR CHCHD10 CHD1 CHD9 CHMP1B CHMP2A CHMP3 CHMP4B CHMP5 CHPF CHSY1 CHURC1 CIAO2A CIRBP CISD1 CISD3 CITED2 CKAP4 CKLF CLDN3 CLDN4 CLDN5 CLDN7 CLEC11A CLEC12A CLEC14A CLEC2D CLEC4E CLEC7A CLIC1 CLIC4 CLK1 CLMP CLTA CLTB CLU CMIP CMSS1 CMTM3 CMTM6 CNBP CNDP2 CNIH1 CNKSR3 CNN3 CNOT6L CNPY3 CNTNAP3B COL12A1 COL14A1 COL15A1 COL18A1 COL1A1 COL1A2 COL3A1 COL4A1 COL4A2 COL5A1 COL5A2 COL6A1 COL6A2 COL6A3 COL8A1 COMT COPRS COPS6 COPS9 CORO1A CORO1C COTL1 COX17 COX4I1 COX5A COX5B COX6A1 COX6B1 COX6C COX7A1 COX7A2 COX7A2L COX7B COX7C COX8A COXFA4 COXFA4L3 CPA3 CPEB4 CPM CPNE3 CPQ CRABP2 CREB3L2 CREBRF CREG1 CREM CRIM1 CRIP1 CRIP2 CRISPLD2 CRK CRTAP CRYAB CRYBG1 CSDE1 CSF1 CSF1R CSF2RA CSKMT CSNK1A1 CSRNP1 CSRP1 CST3 CST7 CSTA CSTB CTBP2 CTDSP2 CTHRC1 CTNNA1 CTNNB1 CTNNBL1 CTNND1 CTSA CTSB CTSC CTSD CTSF CTSH CTSK CTSL CTSO CTSS CTSZ CTTN CTTNBP2 CTTNBP2NL CUX1 CXCL1 CXCL12 CXCL14 CXCL16 CXCL2 CXCL3 CXCL8 CXCR4 CYB5A CYB5R3 CYBA CYBB CYBRD1 CYC1 CYGB CYP1B1 CYRIA CYRIB CYSTM1 CYTIP CYYR1 CZIB DAAM1 DAB2 DAD1 DAP DBI DCN DCTN2 DCTN3 DDAH2 DDIT4 DDR2 DDT DDX1 DDX11 DDX18 DDX21 DDX24 DDX3X DDX46 DDX5 DEGS1 DESI2 DHRS7 DHX15 DHX36 DIO2 DIPK2B DKK3 DLC1 DNAJA1 DNAJB1 DNAJB11 DNAJB4 DNAJB6 DNAJC15 DNTTIP2 DOCK6 DOCK9 DPM3 DPT DPYSL2 DPYSL3 DRAP1 DSE DST DSTN DUSP1 DUSP10 DUSP11 DUSP12 DUSP2 DUSP23 DUSP4 DUSP6 DUT DYNC1H1 DYNC1I2 DYNC1LI2 DYNC2I1 DYNLL1 DYNLRB1 DYNLT1 EBPL ECE1 ECHS1 ECM1 ECM2 ECSCR EDN1 EEA1 EEF1A1 EEF1B2 EEF1D EEF2 EFCAB14 EFEMP1 EFEMP2 EFHD2 EFNA1 EFNB2 EGFL7 EGR1 EHD2 EHD4 EI24 EID1 EIF1 EIF1AX EIF1B EIF2S2 EIF3E EIF3J EIF3M EIF4A1 EIF4B EIF4E EIF4EBP1 EIF4G1 EIF4G2 EIF4G3 EIF5 EIF5A EIF5B ELF1 ELF2 ELF3 ELK3 ELL2 ELMO1 ELN ELOB ELOC EMC4 EMCN EMILIN1 EML4 EMP1 EMP2 EMP3 ENAH ENG ENO1 ENTPD1 ENY2 EPAS1 EPB41L2 EPC1 EPCAM EPS8 ERCC1 EREG ERG ERGIC1 ERGIC3 ERH ERLEC1 ERO1A ERRFI1 ESAM ESD ETF1 ETHE1 ETS1 ETS2 EVA1B EVL EZR F2R F2RL3 F3 FABP1 FABP5 FAM107A FAM107B FAM114A1 FAM133B FAM167B FAM177A1 FAM241A FAM3C FAM43A FAP FAU FBLN1 FBLN2 FBLN5 FBN1 FBP1 FBXO32 FCER1G FCGR2A FCGR3A FCGRT FDPS FDX1 FERMT2 FERMT3 FEZ2 FGF7 FGFR1 FGL2 FGR FHL1 FHL2 FILIP1 FILIP1L FIS1 FKBP10 FKBP11 FKBP14 FKBP1A FKBP2 FKBP5 FKBP8 FKBP9 FLI1 FLNA FLNB FLOT1 FLT1 FMNL1 FMOD FN1 FNBP1 FNDC3B FNIP2 FOS FOSB FOXC1 FOXO3 FOXP1 FPR3 FRMD6 FRYL FRZB FSCN1 FSTL1 FTH1 FTL FUNDC2 FUS FXR1 FXYD1 FXYD3 FXYD5 FXYD6 FYB1 FYN G0S2 GABARAP GABARAPL2 GADD45A GADD45B GADD45GIP1 GALC GALNT1 GAPDH GARRE1 GAS6 GASK1B GATA2 GBP1 GCSAML GDI2 GEM GET3 GIMAP4 GIMAP6 GIMAP7 GINM1 GJA1 GK GLG1 GLIPR2 GLT8D2 GLUL GM2A GMFG GNA13 GNAI2 GNAI3 GNAQ GNAS GNB1 GNB2 GNG11 GNG12 GNG2 GNG5 GNPTAB GNS GOLGA2 GOLGA4 GOLIM4 GOLM2 GOPC GPBP1 GPC6 GPCPD1 GPNMB GPR137B GPR183 GPR65 GPRC5A GPSM3 GPX4 GPX8 GRB10 GRB2 GREM1 GRHPR GRINA GRN GSN GSPT1 GSTM3 GSTO1 GSTP1 GTF2H5 GTF2I GTF3A GUCY1A1 GUK1 GZMA GZMB H2AJ H2AZ1 H3-3A H3-3B H4C3 HACD3 HBEGF HCFC1R1 HCLS1 HCST HDAC7 HDC HDGFL3 HDLBP HEBP2 HECW2 HEG1 HERC2 HERPUD1 HES1 HES4 HEXB HIF1A HIKESHI HINT1 HIPK3 HLA-A HLA-B HLA-C HLA-DMA HLA-DMB HLA-DPA1 HLA-DPB1 HLA-DQA1 HLA-DQB1 HLA-DRA HLA-DRB1 HLA-DRB5 HLA-E HMGA1 HMGB1 HMGB2 HMGN1 HMGN3 HMOX1 HNMT HNRNPA1 HNRNPA2B1 HNRNPA3 HNRNPD HNRNPH1 HNRNPK HNRNPM HNRNPU HNRNPUL1 HOOK3 HOPX HP1BP3 HPCAL1 HPGD HPGDS HSBP1 HSD17B11 HSP90AB1 HSP90B1 HSPA1A HSPA1B HSPB1 HSPE1 HSPG2 HSPH1 HTRA1 HTRA3 HYAL2 IAH1 ICAM1 ICAM2 ID1 ID2 ID3 ID4 IDS IER2 IER3 IER3IP1 IER5 IFI16 IFI27 IFI27L2 IFI30 IFI6 IFITM1 IFITM2 IFITM3 IFNGR1 IFNGR2 IFRD1 IFT20 IFT25 IGF1 IGFBP4 IGFBP5 IGFBP6 IGFBP7 IGSF6 IKBIP IKZF1 IL18 IL1B IL1R1 IL1RN IL32 IL33R IL3RA IL6ST IL7R ILK IMPDH2 INAFM1 INHBA INPP1 INSIG1 INSR INTS6 IPO7 IQGAP2 IRF1 IRF2BP2 IRF8 IRS2 ISCU ISG20 ISLR ISOC2 ITGA1 ITGA5 ITGA6 ITGAV ITGAX ITGB1 ITGB1BP1 ITGB2 ITGB5 ITGBL1 ITM2B ITPRID2 ITPRIP ITPRIPL2 IVNS1ABP JAG1 JAK1 JAM2 JARID2 JCHAIN JMJD1C JPT1 JUN JUNB KANK2 KANK3 KCTD12 KDELR1 KDELR2 KDELR3 KDM6B KDR KDSR KHDRBS1 KIF5B KIT KLF10 KLF2 KLF4 KLF6 KLF7 KLF9 KLRB1 KLRD1 KMT2E KNOP1 KPNA4 KRAS KRT10 KRT18 KRT19 KRT8 KRTCAP2 KTN1 KYNU LACTB LAIR1 LAMA4 LAMB1 LAMC1 LAMP1 LAMP2 LAMTOR1 LAMTOR2 LAMTOR4 LAMTOR5 LAP3 LAPTM4A LAPTM4B LAPTM5 LARP7 LAT LAT2 LCN2 LCN6 LCP1 LCP2 LDB2 LDHB LDLR LEO1 LEPROT LEPROTL1 LGALS1 LGALS2 LGALS3 LGALS3BP LGALS4 LGALS9 LGMN LHFPL6 LILRB2 LILRB3 LILRB4 LIMA1 LIMCH1 LIMS1 LIMS2 LIPA LITAF LMAN1 LMCD1 LMNA LMO2 LMO4 LOXL1 LOXL2 LPAR6 LPP LRP1 LRP10 LRPAP1 LRRC59 LRRC8A LRRFIP1 LSM8 LSP1 LST1 LTB LTBP1 LTBP2 LTBP4 LTC4S LUM LUZP1 LY6E LY96 LYN LYZ M6PR MACF1 MACROH2A1 MAFB MAFF MAGED2 MAGI1 MALL MAOB MAP1A MAP1B MAP1LC3A MAP1LC3B MAP2K1 MAP2K3 MAP3K13 MAP3K20 MAP3K8 MAP4 MAP4K4 MAP7D3 MAPK1 MAPK3 MAPK6 MAPRE1 MARCKS MARCKSL1 MAST4 MAT2A MBNL1 MBNL2 MCAM MCF2L MCL1 MCRIP1 MCTP1 MDK MECOM MED13L MEF2A MEF2C MESD METAP2 METRNL METTL9 MFAP2 MFAP4 MFAP5 MFGE8 MFSD1 MFSD12 MGAT1 MGLL MGMT MGP MGST2 MGST3 MICOS10 MICOS13 MIDN MIF MINDY2 MKLN1 MLEC MLF2 MMP11 MMP12 MMP14 MMP19 MMP2 MMP21 MMP23B MMP9 MMRN2 MOB1A MOB2 MORF4L1 MORF4L2 MPEG1 MPG MPHOSPH8 MPRIP MPZL1 MPZL2 MRC1 MRC2 MRFAP1 MRPL27 MRPL33 MRPL51 MRPL52 MRPL57 MRPS21 MRTFB MS4A2 MS4A6A MS4A7 MSN MSR1 MSRB2 MSRB3 MT-ATP6 MT-ATP8 MT-CO1 MT-CO2 MT-CO3 MT-CYB MT-ND1 MT-ND2 MT-ND3 MT-ND4 MT-ND4L MT-ND5 MT1E MT1M MT1X MT2A MTCH1 MTDH MTHFD2 MTIF3 MTLN MTPN MTUS1 MUC6 MXD1 MXRA5 MXRA7 MXRA8 MYADM MYCT1 MYDGF MYH9 MYL12A MYL12B MYL6 MYL9 MYLK MYO1C MYO9B MYOF MZT2A MZT2B N4BP2L2 NAA10 NAA38 NABP1 NACA NAMPT NAP1L1 NASP NBDY NBEAL1 NBL1 NBPF19 NCF2 NCKAP1 NCOA4 NCOA7 NCOR1 NCOR2 NDN NDNF NDRG1 NDUFA1 NDUFA11 NDUFA12 NDUFA13 NDUFA3 NDUFA8 NDUFAB1 NDUFAF2 NDUFAF3 NDUFB1 NDUFB10 NDUFB11 NDUFB2 NDUFB4 NDUFB7 NDUFB9 NDUFC1 NDUFC2 NDUFS4 NDUFS5 NDUFS6 NDUFS8 NDUFV1 NECTIN2 NEDD8 NEDD9 NELFE NENF NEU1 NEURL3 NEXN NFAT5 NFE2L1 NFE2L2 NFIA NFIB NFIC NFIL3 NFIX NFKB1 NFKBIA NFKBID NFKBIZ NHERF2 NHP2 NIBAN1 NICOL1 NID1 NINJ1 NKG7 NKTR NLRP3 NME1 NME3 NME4 NMT1 NNMT NOP10 NOP53 NOSTRIN NOTCH3 NOTCH4 NPC2 NPDC1 NPM1 NR2F1 NR2F2 NR3C1 NR4A1 NR4A2 NR4A3 NREP NRN1 NRP1 NRP2 NSA2 NSD3 NSMCE1 NSRP1 NUAK1 NUCB1 NUCB2 NUCKS1 NUCLEOLIN NUDC NUDT14 NUDT4 NUFIP2 NUMB NUPR1 OAF OAT OAZ1 OAZ2 OCIAD2 OGFRL1 OGN OLFML3 OLR1 OMD OS9 OSBPL8 OSTC P4HA1 P4HB PA2G4 PABPC1 PABPC4 PAFAH1B2 PAG1 PAIP1 PAK1 PALLD PALMD PAM PAPOLA PARK7 PARVA PARVB PBX1 PCBD1 PCBP1 PCDH17 PCGF2 PCMTD1 PCOLCE PCSK7 PDAP1 PDCD4 PDCD5 PDE4B PDE4D PDE4DIP PDGFRA PDGFRB PDIA3 PDIA4 PDIA6 PDK4 PDLIM1 PDLIM2 PDLIM3 PDLIM4 PDLIM5 PDLIM7 PDPN PDXK PEA15 PEBP1 PECAM1 PELI1 PERP PFDN1 PFDN2 PFDN4 PFDN5 PFKFB3 PFN1 PGAM1 PGC PGD PGK1 PGLS PGM2L1 PGRMC1 PGRMC2 PHACTR1 PHACTR2 PHACTR4 PHF20 PHGR1 PHLDA1 PHLDA2 PHLDA3 PHLDB1 PHPT1 PICALM PIGR PIK3C2A PIK3IP1 PIK3R1 PIM3 PIN4 PITPNB PJA2 PKIG PKM PKP4 PLA2G7 PLAAT4 PLAC9 PLAT PLAUR PLCB1 PLCG2 PLD3 PLEC PLEK PLEKHA1 PLEKHA2 PLEKHA5 PLEKHB2 PLEKHG1 PLEKHO1 PLIN2 PLIN3 PLK2 PLK3 PLLP PLOD2 PLPP1 PLPP3 PLS3 PLSCR1 PLTP PLVAP PLXDC2 PLXNA2 PLXND1 PMAIP1 PMEPA1 PMP22 PNISR PNKD PNN PNP PNPLA8 PNRC1 PODN PODXL POLR1F POLR2A POLR2F POLR2I POLR2L POMP PON2 POSTN PPA1 PPDPF PPFIBP1 PPIA PPIB PPIC PPIF PPIG PPP1CC PPP1R12A PPP1R14B PPP1R15A PPP1R15B PPP1R2 PPP2CB PPP2R1A PPP2R5C PPP2R5E PPP3CA PPT1 PRCP PRDM2 PRDX1 PRDX2 PRDX3 PRDX4 PRDX5 PRDX6 PRELID1 PRELP PREX2 PRKAR1A PRKX PRMT1 PRMT2 PRNP PRPF38B PRPF6 PRR13 PRRC2C PRRX1 PRSS23 PRSS3 PRXL2A PSAP PSMA2 PSMA4 PSMB1 PSMB11 PSMB3 PSMB5 PSMB6 PSMB7 PSMC1 PSMC3 PSMC5 PSMD14 PSMD4 PSMD7 PSME2 PSMG2 PTBP1 PTEN PTGDS PTGS2 PTMA PTMS PTN PTOV1 PTPN1 PTPN12 PTPN14 PTPN7 PTPRB PTPRC PTPRE PTPRG PTPRK PTPRM PTTG1IP PUM1 PURA PWP1 PXDN PYCARD PYURF QKI RAB10 RAB11A RAB11B RAB11FIP1 RAB13 RAB18 RAB1A RAB2A RAB31 RAB34 RAB5C RAB5IF RAB7A RABAC1 RAC1 RAC2 RAD23A RAI14 RALA RALBP1 RALGAPA1 RALGDS RAMP2 RAMP3 RAPGEF1 RAPGEF4 RAPGEF5 RARRES2 RASA4 RASAL2 RASGEF1B RASSF4 RASSF5 RB1 RBBP6 RBFOX2 RBM17 RBM25 RBM39 RBM47 RBM8A RBMS1 RBMS3 RBMX RBPMS RBX1 RCAN1 RCN1 RCN2 RCN3 RDX RECQL REEP3 REG4 REL RERE REV3L REXO2 RGCC RGS1 RGS10 RGS11 RGS13 RGS16 RGS2 RGS21 RGS3 RHBDD2 RHEB RHEX RHOA RHOB RHOBTB3 RHOC RHOG RHOH RHOJ RHOQ RILPL2 RNASE1 RNASE11 RNASE6 RNASEH2C RNASEK RNASET2 RND1 RND3 RNF11 RNF125 RNF13 RNF130 RNF144B RNF145 RNF149 RNF181 RNF187 RNF19A RNF213 RNH1 RNMT ROBO4 ROCK1 ROCK2 ROMO1 RORA RPGR RPL10 RPL11 RPL12 RPL13 RPL13A RPL14 RPL15 RPL17 RPL18 RPL18A RPL19 RPL21 RPL22 RPL22L1 RPL23 RPL23A RPL24 RPL26 RPL27 RPL27A RPL28 RPL29 RPL3 RPL30 RPL32 RPL34 RPL35 RPL35A RPL36 RPL36A RPL36AL RPL37 RPL37A RPL38 RPL39 RPL4 RPL41 RPL5 RPL7 RPL8 RPL9 RPLP0 RPLP1 RPLP2 RPN1 RPS10 RPS11 RPS12 RPS14 RPS15A RPS17 RPS18 RPS19 RPS2 RPS20 RPS21 RPS23 RPS24 RPS25 RPS26 RPS27 RPS27A RPS27L RPS28 RPS29 RPS3 RPS3A RPS4X RPS5 RPS6 RPS6KA2 RPS7 RPS8 RPSA RRAGC RRAS RRBP1 RSRP1 RSU1 RTF1 RTL8C RTN4 RUNX1 RUNX3 RWDD1 RYBP S100A10 S100A11 S100A13 S100A14 S100A16 S100A4 S100A6 S100A8 S100A9 S100P S1PR1 SAMHD1 SAMSN1 SAR1A SARAF SARS1 SASH1 SAT1 SAT2 SAV1 SBDS SCAF11 SCARB2 SCP2 SCPEP1 SDC2 SDCBP SDF2L1 SDF4 SDHB SDS SEC11A SEC11C SEC14L1 SEC23A SEC31A SEC61B SEC61G SEC62 SEC63 SELE SELENOF SELENOK SELENOM SELENON SELENOP SELENOS SELENOW SELP SEM1 SERBP1 SERF2 SERINC3 SERP1 SERPINA1 SERPINB1 SERPINB11 SERPINB12 SERPINB6 SERPINB9 SERPINE1 SERPINE2 SERPINF1 SERPING1 SERPINH1 SERTAD1 SET SF1 SFPQ SFRP2 SFRP4 SFT2D1 SGCB SGK1 SH3BGRL SH3BGRL2 SH3BGRL3 SH3BP5 SH3GLB1 SH3PXD2A SHC1 SHISA5 SHROOM4 SIPA1L1 SIRPA SIVA1 SKAP2 SKIL SKP1 SLA SLC11A1 SLC16A10 SLC16A3 SLC18A2 SLC25A37 SLC25A5 SLC26A2 SLC2A3 SLC31A2 SLC38A1 SLC38A2 SLC39A1 SLC39A11 SLC39A7 SLC43A2 SLC44A1 SLC44A2 SLC7A7 SLCO2A1 SLIRP SLK SLTM SMAP2 SMCHD1 SMCO4 SMIM14 SMIM22 SMIM26 SMIM3 SMIM31 SMS SMYD3 SNAP23 SNCG SNRK SNRPB SNRPE SNRPF SNTB2 SNX10 SNX3 SNX31 SNX32 SOCS1 SOCS2 SOCS3 SOD2 SOD3 SON SOX17 SOX18 SOX4 SOX7 SP100 SPAG9 SPARC SPARCL1 SPATS2L SPCS3 SPG21 SPHK1 SPI1 SPINK1 SPINT2 SPOCK2 SPON2 SPOP SPP1 SPPL2A SPRY1 SPTBN1 SPTSSA SQOR SQSTM1 SREK1 SREK1IP1 SRGN SRM SRP14 SRP72 SRRM1 SRSF11 SRSF2 SRSF4 SRSF5 SRSF7 SRSF9 SSBP1 SSH1 SSPN SSR1 SSR3 SSR4 ST13 STAT1 STAT3 STAU2 STC1 STING1 STK17A STK17B STK4 STMP1 STOM STX11 STX8 STXBP2 SUB1 SULF1 SULF2 SUMO2 SUMO3 SVIL SVIP SWAP70 SYAP1 SYNCRIP SYNE2 SYNGR2 SYNJ2 SYNPO SYPL1 SYTL3 TACC1 TAF10 TAF1D TAGLN TAGLN2 TALDO1 TAMALIN TAOK3 TAPBP TAX1BP1 TAX1BP3 TBCA TCEAL3 TCEAL4 TCEAL8 TCEAL9 TCF21 TCF25 TCF4 TCF7L2 TCIM TENT5A TERF2IP TES TET2 TFF1 TFF3 TFG TFPI TFRC TGFB1I1 TGFBI TGFBR2 TGM2 THBD THBS1 THBS2 THSD7A THY1 TIE1 TIMM13 TIMM8B TIMP1 TIMP2 TIMP3 TINAGL1 TJP1 TKT TLE4 TLN1 TLNRD1 TM4SF1 TM4SF18 TM9SF3 TMA7 TMBIM4 TMBIM6 TMC5 TMCO1 TMED10 TMED2 TMED3 TMED9 TMEM147 TMEM14C TMEM158 TMEM165 TMEM167A TMEM176A TMEM176B TMEM179B TMEM204 TMEM208 TMEM219 TMEM230 TMEM233 TMEM255B TMEM258 TMEM263 TMEM47 TMEM59 TMEM87A TMEM98 TMOD3 TMSB10 TMSB4X TMTC1 TNFAIP1 TNFAIP2 TNFAIP3 TNFAIP6 TNFAIP8 TNFRSF10B TNFRSF12A TNFRSF14 TNFRSF1A TNFRSF1B TNFSF10 TNFSF13B TNIP1 TNRC6B TNS1 TOMM7 TOMT TPI1 TPM1 TPM2 TPM3 TPM4 TPP1 TPPP3 TPR TPSAB1 TPSB2 TPSD1 TPT1 TRA2B TRAM1 TRAPPC2L TREM1 TRIB1 TRIOBP TRIP12 TRIR TSC22D1 TSC22D2 TSC22D3 TSHZ2 TSPAN13 TSPAN14 TSPAN4 TSPAN7 TSPAN8 TSPO TSPO2 TSPYL2 TSTD1 TTC3 TUBA1A TUBA1B TUBA1C TUBA4A TUBB TUBB1 TUBB4B TUBB6 TWSG1 TXN TXNDC15 TXNDC17 TXNIP TYMP TYROBP UACA UBB UBC UBE2B UBE2D1 UBE2E2 UBE2E3 UBE2F UBE2I UBE2L6 UBE2Q2 UBE2R2 UBQLN1 UBXN4 UCP2 UGCG UGDH UHRF2 UPF3A UPP1 UQCR10 UQCR11 UQCRB UQCRC1 UQCRH UQCRQ USP15 UTRN UXT VAMP2 VAMP3 VAMP5 VAMP8 VAPA VASP VAT1 VCAN VCL VCP VDAC1 VDAC2 VEGFA VEGFB VGLL4 VIM VKORC1 VMA21 VMP1 VOPP1 VPS29 VPS35 VSIR VWA1 VWA5A VWF WAC WARS1 WASF2 WASL WDR1 WDR13 WDR45B WDR83OS WIPF1 WNK1 WSB1 WTAP WWTR1 XAF1 XBP1 XRN2 YBX1 YBX3 YES1 YIF1A YIPF3 YPEL2 YPEL5 YWHAB YWHAE YWHAG YWHAH YWHAQ ZBTB16 ZBTB20 ZC3H12A ZC3HAV1 ZEB1 ZEB2 ZFAND5 ZFHX3 ZFP36 ZFP36L1 ZFP36L2 ZFYVE16 ZNF106 ZNF267 ZNF331 ZNF385D ZNF428 ZNF503 ZNF706 ZNHIT1 ZYX
